Gene lists read by software from the paper's tables and supplementary files (Rummagene). Names were converted to human gene symbols, whatever the organism studied; row order is not kept.

Genes (35): ABCC2, ABCG2, ACTB, AKT1, ALOX5, ATP5F1A, CASP3, CDK6, CNR1, COMT, CSF2, CYP19A1, CYP1B1, DNMT1, ESR1, ESRRB, GRIN1, HAS2, HMOX1, HSPA2, IL2, JAK1, KLK2, MAOA, NR1I2, PLAT, PON1, PRKCA, PTGS1, RUVBL2, SHBG, SOAT1, SULT1A1, TOP2A, UBA1
Column: bsr-41-bsr20203955.nxml--Target_gene
Caption: datasets, 70 potential common targets for EC in the treatment of POI were obtained (**Table 2**)  Seventy potential common targets for EC in the treatment of POIABCC1ACEAHRALBAPOBCALMCCL2CEBPBCNR2CREB1CSNK2A1CYP1A2CYP2C8DRD1ESR2GCLCGSSHCKHSP90AA1IL1AIL6JUNLRTOMTNCOA1PIK3CGPLAUPORPRKCBPTGS2RXRASLC16A1SRCTNFTTRVEGFA

Genes (34): ABCC1, ACE, AHR, ALB, APOB, CCL2, CEBPB, CNR2, CREB1, CSNK2A1, CYP1A2, CYP2C8, DRD1, ESR2, GCLC, GSS, HCK, HSP90AA1, IL1A, IL6, JUN, LRTOMT, NCOA1, PIK3CG, PLAU, POR, PRKCB, PTGS2, RXRA, SLC16A1, SRC, TNF, TTR, VEGFA
Column: bsr-41-bsr20203955.nxml--Target_gene_1

Paper: PMC7881164
